Gene lists read by software from the paper's tables and supplementary files (Rummagene). Names were converted to human gene symbols, whatever the organism studied; row order is not kept.

Genes (6): CXCL2, GPD1L, ITPR3, KRT19, METTL3, VPS53
Column: fimmu-14-1148722.nxml--DNA_methylation_biomarker
Caption: become biomarkers for HCC in connection with diagnosis, treatment or prognosis, as shown in **Table 1**  Biomarkers of nucleotide methylation in HCCCXCL2p16ACADHCCS1K19ITPR3C/EBPβGPD1LMETTL3

Paper: PMC10067741
